Paper: PMC8064420
Gene lists read by software from the paper's tables and supplementary files (Rummagene). Names were converted to human gene symbols, whatever the organism studied; row order is not kept.

Column: 11356_2021_Article_14047.nxml--Groups
Caption: Table **4**  Protective role of lycopene against UV-C-induced meristematic cell damagesECDG1G2G3G4G5G6
Genes (6): CLIC1, ECD, PRB3, GPANK1, C6orf47, BAG6
